Paper: PMC12501778
Source: Rummagene, which extracts columns of genes from supplementary tables. Genes are given as human symbols even where the study used another organism, and not in the table's order.

Column: zcaf035.nxml-Table_1-Gene_name
Genes (48): AR, IPO8, ATM, XRCC6, FANCD2, NNMT, PRKDC, MRE11, BRCA2, RAD50, CHEK2, CCNA2, KLK3, CDKN1A, MTOR, CAMKK2, ATR, FKBP5, FANCA, BRCA1, AKT1, RAD21, CCNB1, STK39, EAF2, XRCC4, ABCC4, SGK1, CHEK1, RAD51C, TMPRSS2, TP53, CCNE2, PCNA, NKX3-1, PPARG, BAX, RNASEH2A, PARP1, FOXA1, PTEN, YWHAZ, ACTB, FEN1, CCND1, GAPDH, GNMT, POLR2A
